Paper: PMC5622416
Gene lists read by software from the paper's tables and supplementary files (Rummagene). Names were converted to human gene symbols, whatever the organism studied; row order is not kept.

Column: 13287_2017_651_MOESM1_ESM.docx-0-Primer
Caption: total RNA was used to synthesize cDNA using the ReverTra Ace qPCR RT Kit (FSQ-**1**)  Presenting quantitative real-time PCR primers. (DOCX 13 kb)
Genes (15): GJA1 TBX5 KCNA5 GJA5 MYH7 TNNT2 MYH6 MYL7 MYL2 ACTN2 SHOX2 TBX3 RYR2 CACNA1C MYOM1
